Paper: PMC5550424 (part 7 of 14)
Gene lists read by software from the paper's tables and supplementary files (Rummagene). Names were converted to human gene symbols, whatever the organism studied; row order is not kept.

Column: 41467_2017_212_MOESM4_ESM.xlsx-Hematlas-Genesets-Unnamed_237
Caption: to compute the associations of each ncRNA with over 6000 gene sets18 (Supplementary Data **3**)  Supplementary Data 3
Genes (33): AIG1, BMPR2, CA7, CDKN1C, CSNK1G2, CTNND2, CYTL1, DPY19L2, DYNC2LI1, EMP3, FOSL2, FXYD2, GHSR, GRTP1, HOXA6, HOXB13, HOXB7, ID4, ISG15, LHB, MCM4, MCRIP2, MEST, PARP1, PPT2, PTBP1, RNF103, RUNX1, SAMD9, SPARC, TECTA, TPM2, ZBTB44

Column: 41467_2017_212_MOESM4_ESM.xlsx-Hematlas-Genesets-Unnamed_238
Caption: to compute the associations of each ncRNA with over 6000 gene sets18 (Supplementary Data **3**)  Supplementary Data 3
Genes (35): ASTN1, C1QTNF1, CCNB1IP1, CCNE1, CENPV, COMMD3, CREB3L2, DNAH6, EFCAB7, ESYT3, FOXD2, FZD4, HOXB2, HOXB6, HPS1, ITGA6, LHX2, MBTPS1, ME3, NCK1, NCKAP1, NPTX1, OSCP1, PDHA1, PIEZO1, PLA2G12A, PLXNA4, PSKH1, QTRT2, REEP5, SOCS5, TCN2, THY1, WNT11, ZDHHC23

Column: 41467_2017_212_MOESM4_ESM.xlsx-Hematlas-Genesets-Unnamed_239
Caption: to compute the associations of each ncRNA with over 6000 gene sets18 (Supplementary Data **3**)  Supplementary Data 3
Genes (34): CENATAC, CREB3, CSRNP1, EXPH5, FBLN1, FOXJ1, GARIN5A, GPR155, HLA-DQA1, HOXB2, HOXB3, HOXB5, HS6ST3, IMPDH1, ITGAE, KCNAB1, LIN7A, MEGF6, MLLT3, MYADM, NDUFA8, NUCB1, RAB25, RAMP3, RBP4, RNF115, RNF149, SAT1, SCCPDH, SLC6A11, SNRPA, TIMD4, TSPYL4, UBE2T

Column: 41467_2017_212_MOESM4_ESM.xlsx-Hematlas-Genesets-Unnamed_240
Caption: to compute the associations of each ncRNA with over 6000 gene sets18 (Supplementary Data **3**)  Supplementary Data 3
Genes (34): CD200, DCP2, EIF3L, EMID1, FBLN5, GPD2, GSC, HAUS8, HINT1, HOXA10, HOXB13, HOXB4, ISL2, LRATD1, MARCKS, MYH4, NCS1, NUBPL, PAPPA, PBX3, PLCB4, PLXNC1, POGLUT3, PPM1L, PRKG1, RAB34, RFX5, RNPEP, RTN3, SAG, SLCO3A1, TLR3, VAV3, XDH

Column: 41467_2017_212_MOESM4_ESM.xlsx-Hematlas-Genesets-Unnamed_241
Caption: to compute the associations of each ncRNA with over 6000 gene sets18 (Supplementary Data **3**)  Supplementary Data 3
Genes (34): ABHD13, ADCY7, AFTPH, AGMO, BARHL2, CAND2, CAP2, CDK2AP1, CDK4, CEBPB, CTNNAL1, FKBP1B, FRMD4B, HID1, HOXA9, HOXB5, HOXB6, LGI3, MDM2, NFE2L3, OMD, PPP1R11, PRR5, RAD1, S100Z, SERPING1, SLC75A1, SMCO4, SRD5A1, TNFSF13B, UQCR10, XPNPEP3, ZC3H3, ZNF318

Column: 41467_2017_212_MOESM4_ESM.xlsx-Hematlas-Genesets-Unnamed_242
Caption: to compute the associations of each ncRNA with over 6000 gene sets18 (Supplementary Data **3**)  Supplementary Data 3
Genes (31): BPGM, BST2, CALML4, CARD9, CDH26, CTNNA1, DHX16, ECE2, ESM1, FCGRT, FH, FST, GFI1, HOXA7, HOXB6, HTR7, MAP9, MTUS1, NPAS2, POU2F3, PSPH, RAD50, RERE, RPS28, RSPO1, STYXL1, SYT6, TACC1, TMEM202, TNFAIP2, ZNF160

Column: 41467_2017_212_MOESM4_ESM.xlsx-Hematlas-Genesets-Unnamed_243
Caption: to compute the associations of each ncRNA with over 6000 gene sets18 (Supplementary Data **3**)  Supplementary Data 3
Genes (32): ADISSP, ARHGEF28, B4GALT6, C5AR1, CAPN3, CASP12, CASZ1, CDK9, CYBC1, EXO1, FBXO30, FGF5, FSTL1, GABBR2, GJC1, GPATCH4, HMX2, HOXA6, HOXB7, LAMA3, MRPS34, NID1, NUP214, PBX1, PPP1R3B, RAF1, RPLP2, TAF7, TMEM217, TOR1AIP2, TRO, ZNF529

Column: 41467_2017_212_MOESM4_ESM.xlsx-Hematlas-Genesets-Unnamed_244
Caption: to compute the associations of each ncRNA with over 6000 gene sets18 (Supplementary Data **3**)  Supplementary Data 3
Genes (33): BMP6, CDC50B, CFD, CFH, DNAAF1, DSCC1, DUSP6, ECE1, FZD6, HBQ1, HOXA3, HOXB13, HOXB8, MAP2K1, MAPKAPK2, MYO19, NFRKB, PCDH8, RANBP1, SCAND1, SEC24D, SEZ6L2, SLC16A6, SLC7A1, TAL1, TGFBRAP1, TP53INP1, VDAC2, YY1, ZFX, ZMPSTE24, ZNF395, ZNF682

Column: 41467_2017_212_MOESM4_ESM.xlsx-Hematlas-Genesets-Unnamed_245
Caption: to compute the associations of each ncRNA with over 6000 gene sets18 (Supplementary Data **3**)  Supplementary Data 3
Genes (34): ACP6, APOC1, ARAP2, ARHGEF17, CNIH3, CNN2, DIAPH2, DPY19L4, DUS4L, EIF2S2, EN1, ENO1, FZD9, H2AC17, HOXA13, HOXC10, IFT43, MDFI, MS4A7, NBEA, NETO1, NR0B1, NUDCD3, PIP5K1B, PMP22, PRDM16, RANBP2, SHQ1, SLU7, STXBP6, TMEM278, XPO1, YBX3, ZNHIT6

Column: 41467_2017_212_MOESM4_ESM.xlsx-Hematlas-Genesets-Unnamed_246
Caption: to compute the associations of each ncRNA with over 6000 gene sets18 (Supplementary Data **3**)  Supplementary Data 3
Genes (31): ADAM10, CCND1, CLINT1, COLGALT2, COPB2, EIF4EBP2, FAIM, FAM209A, FCGR2B, FKBP15, HIBCH, HOXA11, HOXC12, HTR2C, IRGM, KCNA2, LDB2, NABP1, NEFM, PF4, PKP1, RBKS, RGS20, RRP1B, RTN3, SELENOT, SLC2A10, SPIN1, TPM4, TSNARE1, ZSCAN22

Column: 41467_2017_212_MOESM4_ESM.xlsx-Hematlas-Genesets-Unnamed_247
Caption: to compute the associations of each ncRNA with over 6000 gene sets18 (Supplementary Data **3**)  Supplementary Data 3
Genes (31): ACOT11, AVPR1B, DACH1, ELFN2, EPB41L3, FEV, FNBP1L, GTF3C2, H2BC13, HOXA10, HOXC4, IPO9, KIT, LETM2, LIPA, MMP21, MRPL14, PPIL2, RBM46, RCC1, RFXANK, RHOB, RRAS2, SIRPA, SLC27A2, TENT5A, TMPRSS3, TNN, UBE2H, ZFYVE28, ZZZ3

Column: 41467_2017_212_MOESM4_ESM.xlsx-Hematlas-Genesets-Unnamed_248
Caption: to compute the associations of each ncRNA with over 6000 gene sets18 (Supplementary Data **3**)  Supplementary Data 3
Genes (32): ACVR2A, ADAMTSL4, ADAT2, AGER, ANKRD27, CARD19, FKBP8, FOXG1, FTH1, GABBR1, GIMAP8, HNRNPLL, HOXC5, HTATIP2, ITGB2, LAPTM4B, LONRF2, NAA38, NKX2-1, NUTF2, OR2L13, PENK, PGD, PON2, POP5, PPM1D, PXDC1, RDH10, RNASEH2B, SIT1, UGDH, VWCE

Column: 41467_2017_212_MOESM4_ESM.xlsx-Hematlas-Genesets-Unnamed_249
Caption: to compute the associations of each ncRNA with over 6000 gene sets18 (Supplementary Data **3**)  Supplementary Data 3
Genes (31): ARHGAP29, ARHGEF10, BARD1, BMP8A, CACYBP, DEFA4, EEF1AKMT3, ERAS, FGF5, GADD45B, H3C8, HMGA2, HMX3, HOXC10, HOXC6, IL6ST, KPNA2, LPAR3, MAP1LC3B, NENF, OSBPL8, PLSCR1, SH3BGRL3, SLC8A3, SOX8, TEX30, TOR1B, TRMT10A, TSPYL5, WDR17, ZNF117

Column: 41467_2017_212_MOESM4_ESM.xlsx-Hematlas-Genesets-Unnamed_250
Caption: to compute the associations of each ncRNA with over 6000 gene sets18 (Supplementary Data **3**)  Supplementary Data 3
Genes (34): ADGRL3, BRI3, CDC20, CLEC6A, CLIP3, CXCL3, DAG1, EMID1, EOGT, F11R, FEZF2, FZD10, GALR3, HMX2, HOXC8, IL5RA, ISL1, LYST, PCDHGA4, PTMA, RAPH1, RGS14, SASH1, SASH3, SDHC, SHOX, SPRYD4, STX6, TC2N, TIMCC, TRIM14, TRIM32, UNC5A, WDR44

Column: 41467_2017_212_MOESM4_ESM.xlsx-Hematlas-Genesets-Unnamed_251
Caption: to compute the associations of each ncRNA with over 6000 gene sets18 (Supplementary Data **3**)  Supplementary Data 3
Genes (33): ALPK3, CASP4, CLSTN1, CLTRN, DEPTOR, DOCK7, FKBP2, GAS2L1, GNA11, GRM7, HEY1, HMGCR, HNRNPAB, HOXC9, IL33R, LPL, LYPD5, MCL1, NIFK, NIPA2, PGR, PRSS35, QTMAN, RLBP1, RNASET2, RPAIN, SSH3, TET2, TSPAN3, TWF2, UNC93A, VAPA, VWA3B

Column: 41467_2017_212_MOESM4_ESM.xlsx-Hematlas-Genesets-Unnamed_252
Caption: to compute the associations of each ncRNA with over 6000 gene sets18 (Supplementary Data **3**)  Supplementary Data 3
Genes (24): ABCC2, ARHGEF18, CDC14B, CDCA3, CDCA5, DAPK1, FGF5, G2E3, GATM, GDNF, HES2, HOXD10, IFT88, LCP1, LRAT, MAPK3, MPHOSPH6, NOG, OSBPL5, RNF4, SGK2, TACC1, VAMP5, ZNF710

Column: 41467_2017_212_MOESM4_ESM.xlsx-Hematlas-Genesets-Unnamed_253
Caption: to compute the associations of each ncRNA with over 6000 gene sets18 (Supplementary Data **3**)  Supplementary Data 3
Genes (25): AFF2, ATP6V0E1, DGKD, DLG3, EGR4, F11R, FARSA, FBLN5, GBX2, HELT, HOXD11, LRFN5, MAPK13, MND1, MYO1F, MYO5C, NEURL3, PLEKHG1, PODN, PRPS1, RNF41, TCL1A, TMEM47, TSPYL2, VLDLR

Column: 41467_2017_212_MOESM4_ESM.xlsx-Hematlas-Genesets-Unnamed_254
Caption: to compute the associations of each ncRNA with over 6000 gene sets18 (Supplementary Data **3**)  Supplementary Data 3
Genes (23): ACACB, ADH5, ALX4, ANKRD18B, ARRDC4, COXFA4, CSE1L, DENND1B, FOXA3, GBX2, GCAT, HECTD2, HOXD12, KCNS1, LRRC15, MDK, NKX2-2, PITPNC1, PRMT6, RNMT, SCHIP1, SLC25A51, VPS37B

Column: 41467_2017_212_MOESM4_ESM.xlsx-Hematlas-Genesets-Unnamed_255
Caption: to compute the associations of each ncRNA with over 6000 gene sets18 (Supplementary Data **3**)  Supplementary Data 3
Genes (23): ACO1, CARMIL1, E2F3, EVI5L, FLRT2, GCHFR, HAP1, HOXD13, LGALS9, LOC391322, NIPBL, NUPR1, PLD6, PLEC, PRKCQ, RAD51C, RPL14, ST3GAL6, TMEM216, TMEM54, TRIM62, UCP1, ZNF334

Column: 41467_2017_212_MOESM4_ESM.xlsx-Hematlas-Genesets-Unnamed_256
Caption: to compute the associations of each ncRNA with over 6000 gene sets18 (Supplementary Data **3**)  Supplementary Data 3
Genes (22): ACACA, ADIPOR1, ANXA2, ATP2C1, CSRP2, CYP2A13, ETV7, FEZ1, GCNT2, HAND1, HOXD8, IGLL1, INSR, LILRB2, LRRC8B, MGMT, NBPF14, PGBD3, RPL18, SETD7, SLC6A5, SMC1A

Column: 41467_2017_212_MOESM4_ESM.xlsx-Hematlas-Genesets-Unnamed_257
Caption: to compute the associations of each ncRNA with over 6000 gene sets18 (Supplementary Data **3**)  Supplementary Data 3
Genes (24): ACKR3, ADARB2, CTR9, CYBB, DMRTC1, DMXL2, DPYD, ENO1, FAM216A, FYB1, GFPT2, HOXD9, IRS4, LOXL1, LSAMP, MRPS18B, NOL3, RPL23, SLC10A7, SPTB, TRIP13, VWA1, WHR1, ZNF544

Column: 41467_2017_212_MOESM4_ESM.xlsx-Hematlas-Genesets-Unnamed_258
Caption: to compute the associations of each ncRNA with over 6000 gene sets18 (Supplementary Data **3**)  Supplementary Data 3
Genes (24): ADA2, ATOH8, CACNA1A, CAMKK1, CEP68, CRCP, GGN, HPCAL4, IFRD2, LRP10, LUM, MAPT, MFSD6, MTHFD2, NMRK1, PHLPP1, PXMP2, QSOX1, RPL23A, SV2A, TMEM217, TNFRSF1B, VAPA, WFDC2

Column: 41467_2017_212_MOESM4_ESM.xlsx-Hematlas-Genesets-Unnamed_259
Caption: to compute the associations of each ncRNA with over 6000 gene sets18 (Supplementary Data **3**)  Supplementary Data 3
Genes (24): ASGR2, CREB5, GHR, GSX1, GSX2, HS3ST1, ID4, KANK3, KCTD3, LRCH2, LRFN5, LYPD6B, NUSAP1, PCNX3, PNKP, QKI, RPL28, RPL31, TBXA2R, TGIF1, TIPARP, TRIM7, WIPF3, ZBTB43

Column: 41467_2017_212_MOESM4_ESM.xlsx-Hematlas-Genesets-Unnamed_260
Caption: to compute the associations of each ncRNA with over 6000 gene sets18 (Supplementary Data **3**)  Supplementary Data 3
Genes (25): CHCHD7, CLDND2, CYP26B1, DHRS3, DLK1, FKBP5, GIPC3, GSC2, HS3ST3B1, IDH1, LAMA5, MAGI3, NDUFA9, NRIP3, PATZ1, PDXK, RBPMS, RFC1, RPL3, SLC35E1, SLIT2, XKR6, ZBTB1, ZMAT1, ZSCAN12

Column: 41467_2017_212_MOESM4_ESM.xlsx-Hematlas-Genesets-Unnamed_261
Caption: to compute the associations of each ncRNA with over 6000 gene sets18 (Supplementary Data **3**)  Supplementary Data 3
Genes (23): BARX1, BCKDHB, CDH19, DHFR, F2R, FAM110D, GJC1, GLRA1, HOMER3, HSD3B7, HSF4, MAK, MKX, MRPL12, PLPP1, PSMD4, RPGR, RPL32, SLC22A3, SLC24A4, TLR5, UGGT2, USP49

Column: 41467_2017_212_MOESM4_ESM.xlsx-Hematlas-Genesets-Unnamed_262
Caption: to compute the associations of each ncRNA with over 6000 gene sets18 (Supplementary Data **3**)  Supplementary Data 3
Genes (22): ARL9, EHBP1, GKAP1, GNPDA1, GPRC5C, HOXA2, HSPA1A, IFI16, LY75, MAL2, MS4A3, MSX1, NSUN2, PGR, PSMD7, PTPN12, RPL35A, SNRPB, ST18, TLL1, ZNF165, ZNF710

Column: 41467_2017_212_MOESM4_ESM.xlsx-Hematlas-Genesets-Unnamed_263
Caption: to compute the associations of each ncRNA with over 6000 gene sets18 (Supplementary Data **3**)  Supplementary Data 3
Genes (24): ATP5MC3, CXXC4, EFCAB14, FANCF, GJB5, GLI1, GMDS, GPR176, HSD17B7, HSPA1B, KCNMA1, LSM7, MAP7, MOXD1, MT1A, MTMR9, PAPLN, PCDH8, PSMB5, RPL37, RTN4RL2, SMYD3, SOAT1, SP5

Column: 41467_2017_212_MOESM4_ESM.xlsx-Hematlas-Genesets-Unnamed_264
Caption: to compute the associations of each ncRNA with over 6000 gene sets18 (Supplementary Data **3**)  Supplementary Data 3
Genes (22): ADGRL3, AGBL5, C1orf116, CCDC6, CHST14, DYRK3, GLI2, GNA15, HSPA1L, IL2RG, INTS7, MAP7D2, MXD1, NTNG2, PALLD, PRIM1, PRKCB, RPL7, SPOCK3, SPTSSA, ZMYM6, ZNF516

Column: 41467_2017_212_MOESM4_ESM.xlsx-Hematlas-Genesets-Unnamed_265
Caption: to compute the associations of each ncRNA with over 6000 gene sets18 (Supplementary Data **3**)  Supplementary Data 3
Genes (22): ADGRB2, ADIRF, ADSS2, ARRDC4, CMTM7, CRISP3, GLI3, H2BC18, HTR1A, LBH, LSM2, MARK1, MCMDC2, MGMT, NOL3, PAIP1, PAX9, RFX6, RGP1, RPLP1, SSBP2, THOC3

Column: 41467_2017_212_MOESM4_ESM.xlsx-Hematlas-Genesets-Unnamed_266
Caption: to compute the associations of each ncRNA with over 6000 gene sets18 (Supplementary Data **3**)  Supplementary Data 3
Genes (21): DEPTOR, GDF7, GLIS3, GNAS, GUCD1, HTR1B, IDI1, ISCA1, JPT1, LCP1, LRRC1, MATN3, PALLD, RAX, RPLP2, SCML1, SELE, SOD2, SOX7, TEK, UBFD1

Column: 41467_2017_212_MOESM4_ESM.xlsx-Hematlas-Genesets-Unnamed_267
Caption: to compute the associations of each ncRNA with over 6000 gene sets18 (Supplementary Data **3**)  Supplementary Data 3
Genes (19): AKT3, CACNB4, DUSP10, EGR1, EPB41L2, FAM107B, HOXC6, HPDL, HTR6, KCTD6, LRIG1, MBNL3, MESP1, NASP, NLRP1, RPS11, RRP1B, S1PR1, TNFRSF1B

Column: 41467_2017_212_MOESM4_ESM.xlsx-Hematlas-Genesets-Unnamed_268
Caption: to compute the associations of each ncRNA with over 6000 gene sets18 (Supplementary Data **3**)  Supplementary Data 3
Genes (21): ADAM8, ARL1, CD200, CD300A, CENPH, CHRNA2, FAM234B, GLS2, HSPA1A, ID3, MCOLN2, METRNL, OXCT2, PAGR1, RCN1, RPS12, SERP1, SSB, SYPL1, WNT2, ZNF558

Column: 41467_2017_212_MOESM4_ESM.xlsx-Hematlas-Genesets-Unnamed_269
Caption: to compute the associations of each ncRNA with over 6000 gene sets18 (Supplementary Data **3**)  Supplementary Data 3
Genes (20): ATP2C1, CAMK1, CHEK2, CLEC10A, CORO6, EPHA5, GOLGA6B, HECA, IGF2, IMPDH1, MCOLN3, PLA2G7, POGZ, PRLHR, RPS13, SCO1, SLC38A2, TRAT1, UNC45A, ZNF430

Column: 41467_2017_212_MOESM4_ESM.xlsx-Hematlas-Genesets-Unnamed_270
Caption: to compute the associations of each ncRNA with over 6000 gene sets18 (Supplementary Data **3**)  Supplementary Data 3
Genes (21): ATP2B1, ATRN, BTF3, CASP7, CCNE1, DDAH2, DUSP3, GLRB, GOLGA8A, IGFBP5, MACROH2A1, MDM4, MPHOSPH9, RASGEF1C, RBP1, RPS14, TBR1, TBX1, TCAF1, TNFRSF9, TRIB3

Column: 41467_2017_212_MOESM4_ESM.xlsx-Hematlas-Genesets-Unnamed_271
Caption: to compute the associations of each ncRNA with over 6000 gene sets18 (Supplementary Data **3**)  Supplementary Data 3
Genes (20): ALDH6A1, ATF3, CRY1, FPR2, GART, GNE, HTR4, ITM2C, LGR5, MDN1, NAGS, NDUFA1, NEFH, NOC2L, PPP2CB, RPS19, SOX18, SPRY4, TRIM68, ZNHIT1

Column: 41467_2017_212_MOESM4_ESM.xlsx-Hematlas-Genesets-Unnamed_272
Caption: to compute the associations of each ncRNA with over 6000 gene sets18 (Supplementary Data **3**)  Supplementary Data 3
Genes (22): ABCC8, ARPC1B, ATP5MC1, CAVIN3, DKC1, EGR4, FBN2, GALR2, GNA14, GPS2, IL15RA, LRRC47, MAPKBP1, ME1, NDC80, PPFIA4, RHOJ, RPS24, RXRA, SLK, SMC4, TCEAL4

Column: 41467_2017_212_MOESM4_ESM.xlsx-Hematlas-Genesets-Unnamed_273
Caption: to compute the associations of each ncRNA with over 6000 gene sets18 (Supplementary Data **3**)  Supplementary Data 3
Genes (22): BARX1, CAMTA2, CHRDL2, CLDN12, COMMD3, COX14, DUOX1, FGD5, GLRX, GNAZ, INSM1, MEOX2, PGD, RAB4A, RPL22, RPS25, SCHIP1, SLC2A4RG, SPRY2, STK32B, TRAPPC11, ZNF322

Column: 41467_2017_212_MOESM4_ESM.xlsx-Hematlas-Genesets-Unnamed_274
Caption: to compute the associations of each ncRNA with over 6000 gene sets18 (Supplementary Data **3**)  Supplementary Data 3
Genes (21): ADCY8, ASCL2, AUH, C1orf122, CCND2, CUTA, CYP1B1, GLIS2, GOLM1, HHEX, MFAP3L, NADK, NDUFA12, PDX1, PSMB5, PTPN12, RHOA, RPS27A, SLC6A1, TMC6, VOPP1

Column: 41467_2017_212_MOESM4_ESM.xlsx-Hematlas-Genesets-Unnamed_275
Caption: to compute the associations of each ncRNA with over 6000 gene sets18 (Supplementary Data **3**)  Supplementary Data 3
Genes (22): ANKRA2, BEND4, CXCL14, DCC, EIF5B, FOXC1, GKAP1, GORASP2, GPC1, H4C11, IRF2, LCORL, LYPD1, MAPKAPK3, MFAP5, MYCT1, PHB1, RAB27A, RAP1B, RPS27L, SECTM1, WDFY1

Column: 41467_2017_212_MOESM4_ESM.xlsx-Hematlas-Genesets-Unnamed_276
Caption: to compute the associations of each ncRNA with over 6000 gene sets18 (Supplementary Data **3**)  Supplementary Data 3
Genes (22): ADAM15, ADCY4, ANKRD46, GCC1, GDNF, GPC3, H4C3, HSPB1, IRF5, ITIH1, KCTD15, MCTP1, MFSD6, NOG, PPP1CB, RMND5B, RPS3, RPSA, SLC22A4, SPOCK3, SUCLG2, TAF9B

Column: 41467_2017_212_MOESM4_ESM.xlsx-Hematlas-Genesets-Unnamed_277
Caption: to compute the associations of each ncRNA with over 6000 gene sets18 (Supplementary Data **3**)  Supplementary Data 3
Genes (21): CHN2, ELAVL2, EOMES, FBXO25, GDF7, GPC6, IRS4, MAGT1, MGAT4A, NEGR1, PARP14, PHGDH, POLE, PTGS1, RPS23, RRM2, SP3, TRAF5, UBE2N, VLDLR, ZMPSTE24

Column: 41467_2017_212_MOESM4_ESM.xlsx-Hematlas-Genesets-Unnamed_278
Caption: to compute the associations of each ncRNA with over 6000 gene sets18 (Supplementary Data **3**)  Supplementary Data 3
Genes (20): ADRB2, B4GALNT1, BIK, CBFB, DKK2, DLX2, EFNA1, EVA1C, FAM81A, GCKR, GLS, GPM6B, IRX1, MCM7, PRPF18, RRS1, SRPX, STMN1, WDR76, ZMAT1

Column: 41467_2017_212_MOESM4_ESM.xlsx-Hematlas-Genesets-Unnamed_279
Caption: to compute the associations of each ncRNA with over 6000 gene sets18 (Supplementary Data **3**)  Supplementary Data 3
Genes (18): ADGRG6, CYP26A1, GATA2, GATA4, GDI2, GEMIN2, IRX2, KCNA3, LRPAP1, NPR1, PDE10A, PHLPP2, POU2F2, RPL37, RTCA, SLC33A2, SQOR, TMEM267

Column: 41467_2017_212_MOESM4_ESM.xlsx-Hematlas-Genesets-Unnamed_280
Caption: to compute the associations of each ncRNA with over 6000 gene sets18 (Supplementary Data **3**)  Supplementary Data 3
Genes (19): BEX4, CLK1, DACH1, FZD4, GPR150, HMGCR, HPSE, IRX3, MPPE1, MYL4, NT5DC2, PNRC1, PPFIBP1, RPL5, S100A13, SLC1A2, TFPI, TSPO, ZMYND11

Column: 41467_2017_212_MOESM4_ESM.xlsx-Hematlas-Genesets-Unnamed_281
Caption: to compute the associations of each ncRNA with over 6000 gene sets18 (Supplementary Data **3**)  Supplementary Data 3
Genes (22): CD8A, CXCR5, F2R, FHIP2A, FXYD7, GEM, GPR4, HAGHL, IRX5, MKX, MOSPD2, MRPS2, NPAS1, NR3C1, OCIAD1, PLA2G4A, PPIH, ROCK2, SAMD10, SFRP4, SPN, ZNF711

Column: 41467_2017_212_MOESM4_ESM.xlsx-Hematlas-Genesets-Unnamed_282
Caption: to compute the associations of each ncRNA with over 6000 gene sets18 (Supplementary Data **3**)  Supplementary Data 3
Genes (21): AFDN, AGAP2, ATXN1, AVP, CSMD3, FAM171B, FOXI3, GPR45, ISL2, PDZD2, PORCN, RPP40, RPUSD1, SARS2, SLC44A2, SLC7A7, TBXAS1, TCEAL3, TSPAN4, TUBB2B, VAV3

Column: 41467_2017_212_MOESM4_ESM.xlsx-Hematlas-Genesets-Unnamed_283
Caption: to compute the associations of each ncRNA with over 6000 gene sets18 (Supplementary Data **3**)  Supplementary Data 3
Genes (19): CACNA1G, CIB1, DEPDC5, DGKG, EGR2, FOXF2, GPR50, IL17RD, JUN, KIF23, MLLT3, MRAP2, NRIP1, PHLDB1, PXDN, SCAMP4, SLC18B1, SPC25, TKT

Column: 41467_2017_212_MOESM4_ESM.xlsx-Hematlas-Genesets-Unnamed_284
Caption: to compute the associations of each ncRNA with over 6000 gene sets18 (Supplementary Data **3**)  Supplementary Data 3
Genes (19): ALDOB, ASTN2, BBS5, GPR85, IFI27L2, IGF2, KCNA1, KCND3, LILRB1, NRG1, PDIA4, PTGER2, SEH1L, TAF15, TAL1, TCEAL9, VAPA, WNT11, XRCC2

Column: 41467_2017_212_MOESM4_ESM.xlsx-Hematlas-Genesets-Unnamed_285
Caption: to compute the associations of each ncRNA with over 6000 gene sets18 (Supplementary Data **3**)  Supplementary Data 3
Genes (21): ADAM9, ATP6V0D1, CACNA1A, CBFB, CD52, ERAP1, ESCO1, FOXD4, GRAMD2B, GRID1, GRIN2B, H1-0, KCNA6, PGBD1, PLK1, PPP1R2, SESN2, TLX1, TTC3, UBE2G1, VOPP1

Column: 41467_2017_212_MOESM4_ESM.xlsx-Hematlas-Genesets-Unnamed_286
Caption: to compute the associations of each ncRNA with over 6000 gene sets18 (Supplementary Data **3**)  Supplementary Data 3
Genes (20): ARIH1, CLDND1, DLX4, EIF2S3, FAM110B, FOXC1, GOLGA6A, HOXA3, HOXA5, ISL2, KCNC4, LDAF1, MTSS1, MYOD1, PTGIR, SF3A1, TAMALIN, TESMIN, VDR, ZCCHC24

Column: 41467_2017_212_MOESM4_ESM.xlsx-Hematlas-Genesets-Unnamed_287
Caption: to compute the associations of each ncRNA with over 6000 gene sets18 (Supplementary Data **3**)  Supplementary Data 3
Genes (22): BTBD1, CA10, CACNA1D, CALCOCO2, CBX7, CFTR, CRTAP, DRC5, FNBP4, FOXB2, GRB10, IGFBP1, KCNK12, KRT8, MYB, PRDX4, RNPEP, RPS6KA1, SF3A2, TRIM24, USP19, WDHD1

Column: 41467_2017_212_MOESM4_ESM.xlsx-Hematlas-Genesets-Unnamed_288
Caption: to compute the associations of each ncRNA with over 6000 gene sets18 (Supplementary Data **3**)  Supplementary Data 3
Genes (22): ATP6AP1, BAG3, BCL2, BEX1, CEP170, CTNNA1, DNAJC28, ECEL1, FOSL1, GCLC, GRIK5, HSPA1L, KIRREL3, MYBL2, NOLC1, PJA2, POU4F2, SF3B3, SLCO3A1, TANC1, TAPBP, VSIG2

Column: 41467_2017_212_MOESM4_ESM.xlsx-Hematlas-Genesets-Unnamed_289
Caption: to compute the associations of each ncRNA with over 6000 gene sets18 (Supplementary Data **3**)  Supplementary Data 3
Genes (21): ARHGEF12, COMMD4, DARS2, EVC2, FANCL, FNDC4, GSPT2, IKZF3, ITGA4, LYST, MYCT1, NBPF11, RASSF5, SECTM1, SKOR1, SNX27, SPANXA1, SRSF1, STAM, STK10, TBX1

Column: 41467_2017_212_MOESM4_ESM.xlsx-Hematlas-Genesets-Unnamed_290
Caption: to compute the associations of each ncRNA with over 6000 gene sets18 (Supplementary Data **3**)  Supplementary Data 3
Genes (22): APRT, BIN1, CCDC107, CEBPG, COL25A1, DRD4, FJX1, FOXD3, GFM2, GSTM5, HOXB7, IL10RB, JAG1, LEF1, MYO1D, PPTC7, PTX3, SGO2, SOCS6, TGIF2, VAMP8, VDR

Column: 41467_2017_212_MOESM4_ESM.xlsx-Hematlas-Genesets-Unnamed_291
Caption: to compute the associations of each ncRNA with over 6000 gene sets18 (Supplementary Data **3**)  Supplementary Data 3
Genes (21): ADM, COX5B, DCLK2, FIBCD1, GALT, GJA1, GPR141, GSTO1, ID3, KCNC4, LHX2, MYO3A, P4HA1, PDE4C, PIK3CD, POFUT2, SERPING1, SLBP, SRPRB, TFAP2B, TMEM59L

Column: 41467_2017_212_MOESM4_ESM.xlsx-Hematlas-Genesets-Unnamed_292
Caption: to compute the associations of each ncRNA with over 6000 gene sets18 (Supplementary Data **3**)  Supplementary Data 3
Genes (21): C1orf50, CDCA3, CNOT12, CRLF3, DTWD1, FGFR3, GULP1, H2BC21, HPRT1, LHX5, MYO5C, NPNT, RPS6KA3, RTN3, SEMA4F, SIM1, SLC16A1, SLC35F3, SPINK2, TACSTD2, WBP11

Column: 41467_2017_212_MOESM4_ESM.xlsx-Hematlas-Genesets-Unnamed_293
Caption: to compute the associations of each ncRNA with over 6000 gene sets18 (Supplementary Data **3**)  Supplementary Data 3
Genes (20): BCL11A, CFAP74, CWH43, FGF8, IGF2, LARGE2, LHX6, MAP1B, ME3, MED31, MRPS17, NME2, PGK1, SLC25A10, SLC6A3, TCEAL8, TIMP3, TNFSF4, TRPT1, TSPAN14

Column: 41467_2017_212_MOESM4_ESM.xlsx-Hematlas-Genesets-Unnamed_294
Caption: to compute the associations of each ncRNA with over 6000 gene sets18 (Supplementary Data **3**)  Supplementary Data 3
Genes (20): CSF2RB, GJC1, H1-0, LHX9, LRCH2, LRFN2, MAPK9, NAALAD2, NEK9, NKX2-5, NKX2-8, ORC1, PPP3R1, RASGRF1, RESF1, SLC33A1, SOX6, TM7SF3, TTC28, ZNF92

Column: 41467_2017_212_MOESM4_ESM.xlsx-Hematlas-Genesets-Unnamed_295
Caption: to compute the associations of each ncRNA with over 6000 gene sets18 (Supplementary Data **3**)  Supplementary Data 3
Genes (18): COL24A1, EPHB1, FAM81A, GALNT1, GLUL, GMNN, GTF2H4, HBEGF, LMBRD1, LMNA, MED21, MLYCD, NKPD1, NOXO1, PTP4A1, SLC27A2, SLC3A2, TMEM131

Column: 41467_2017_212_MOESM4_ESM.xlsx-Hematlas-Genesets-Unnamed_296
Caption: to compute the associations of each ncRNA with over 6000 gene sets18 (Supplementary Data **3**)  Supplementary Data 3
Genes (18): ACTA1, DACH1, DMRT1, FAM43B, GPR107, HCK, IER3, IL2RG, JAK1, LMO1, NAV2, NFAT5, RAMP1, SLC5A5, SPDYE2B, TIMM13, TMEM255B, VGLL2

Column: 41467_2017_212_MOESM4_ESM.xlsx-Hematlas-Genesets-Unnamed_297
Caption: to compute the associations of each ncRNA with over 6000 gene sets18 (Supplementary Data **3**)  Supplementary Data 3
Genes (18): BMP8A, CLCN6, COQ2, CRTAC1, DCLK2, DTNA, EFNA3, FAM117A, GJA1, HES1, HOXA9, LMX1A, MALT1, NCAM1, NDUFA2, RXYLT1, SEC24D, SLC6A9

Column: 41467_2017_212_MOESM4_ESM.xlsx-Hematlas-Genesets-Unnamed_298
Caption: to compute the associations of each ncRNA with over 6000 gene sets18 (Supplementary Data **3**)  Supplementary Data 3
Genes (18): CD70, CEACAM4, ENTPD3, F2RL1, GPC5, HES5, KRT10, LMX1B, NCKAP5, PBX1, PHETA2, PRMT7, RAB11FIP1, RPLP1, STIP1, TEKT4, TWIST1, ZNF721

Column: 41467_2017_212_MOESM4_ESM.xlsx-Hematlas-Genesets-Unnamed_299
Caption: to compute the associations of each ncRNA with over 6000 gene sets18 (Supplementary Data **3**)  Supplementary Data 3
Genes (17): ADA, CPSF6, CRLF1, FAAH, GGN, GPS2, HEY1, HSPA9, LOXL3, NELL2, RB1CC1, RPS6KA5, RSPO2, RTP3, SLC1A4, SLC9A8, TRIP6

Column: 41467_2017_212_MOESM4_ESM.xlsx-Hematlas-Genesets-Unnamed_300
Caption: to compute the associations of each ncRNA with over 6000 gene sets18 (Supplementary Data **3**)  Supplementary Data 3
Genes (18): BFSP1, CAT, CD68, FA2H, GABRA4, GHSR, HEY2, JAM2, KCNK4, LRAT, LRIG1, NEO1, NKX2-3, PKIB, POP7, SMARCAD1, TLX2, YBX1

Column: 41467_2017_212_MOESM4_ESM.xlsx-Hematlas-Genesets-Unnamed_301
Caption: to compute the associations of each ncRNA with over 6000 gene sets18 (Supplementary Data **3**)  Supplementary Data 3
Genes (18): ALDH1A1, CD58, CHRDL2, ENTPD2, F2R, HAUS1, HHEX, HOXB3, KIF23, LRBA, NFIB, PXMP2, SCHIP1, SCN9A, SF1, SNRPA, TIMELESS, TMEM154

Column: 41467_2017_212_MOESM4_ESM.xlsx-Hematlas-Genesets-Unnamed_302
Caption: to compute the associations of each ncRNA with over 6000 gene sets18 (Supplementary Data **3**)  Supplementary Data 3
Genes (18): ALDH7A1, CEP170, DBX2, F11R, GEMIN6, GINS4, HIC1, IL11, LHX4, LRFN5, NEMF, NIPAL4, PI3, PLTP, PYGM, RNF38, SNRPA1, TGFB2

Column: 41467_2017_212_MOESM4_ESM.xlsx-Hematlas-Genesets-Unnamed_303
Caption: to compute the associations of each ncRNA with over 6000 gene sets18 (Supplementary Data **3**)  Supplementary Data 3
Genes (18): ABTB2, ARL4C, DTX3L, EGFL6, EVX2, F12, GRIK1, HLF, INSRR, LRP8, MCM5, NMU, PRTN3, RAB5IF, RPA3, SLC8A1, SNRPE, TENM1

Column: 41467_2017_212_MOESM4_ESM.xlsx-Hematlas-Genesets-Unnamed_304
Caption: to compute the associations of each ncRNA with over 6000 gene sets18 (Supplementary Data **3**)  Supplementary Data 3
Genes (17): ASCL2, B4GALNT2, CPSF3, ENTPD1, EVX1, LRRN1, MCCC2, NOG, PDLIM1, PHOX2B, RPA2, RPS6, SLC60A1, SNX5, TGOLN2, TNFAIP2, TXNIP

Column: 41467_2017_212_MOESM4_ESM.xlsx-Hematlas-Genesets-Unnamed_305
Caption: to compute the associations of each ncRNA with over 6000 gene sets18 (Supplementary Data **3**)  Supplementary Data 3
Genes (18): ACYP2, ADGRG6, ANAPC10, DHH, ETNK2, EXOSC7, FLCN, GJB2, HMGA2, HSPA6, LAMB1, LRRTM1, MYOD1, NOS1, SOD1, XBP1, ZNF177, ZNF235

Column: 41467_2017_212_MOESM4_ESM.xlsx-Hematlas-Genesets-Unnamed_306
Caption: to compute the associations of each ncRNA with over 6000 gene sets18 (Supplementary Data **3**)  Supplementary Data 3
Genes (16): ADGRB2, BRINP2, BSPRY, CHEK1, DACH1, ESRP1, IRX3, KCTD10, KHK, LSM2, MAGEF1, MANF, PURA, RASL10A, SOS1, TNP2

Column: 41467_2017_212_MOESM4_ESM.xlsx-Hematlas-Genesets-Unnamed_307
Caption: to compute the associations of each ncRNA with over 6000 gene sets18 (Supplementary Data **3**)  Supplementary Data 3
Genes (18): ANKRD18A, BCL2L1, EMP2, ERBB2, GHR, GRK5, HOXA6, KLHL14, MAB21L1, MAGED1, NPY, ODF2, PNLIPRP1, RPL27A, SLC71A1, SP1, STK3, TBX2

Column: 41467_2017_212_MOESM4_ESM.xlsx-Hematlas-Genesets-Unnamed_308
Caption: to compute the associations of each ncRNA with over 6000 gene sets18 (Supplementary Data **3**)  Supplementary Data 3
Genes (17): CDKN3, DGKD, EPOR, FGF13, GCNT2, HAND2, HOXA7, IKBKE, KDM5B, LAPTM5, MAB21L2, MSANTD2, MTBP, NPY1R, POLR3GL, SPHK2, SSTR2

Column: 41467_2017_212_MOESM4_ESM.xlsx-Hematlas-Genesets-Unnamed_309
Caption: to compute the associations of each ncRNA with over 6000 gene sets18 (Supplementary Data **3**)  Supplementary Data 3
Genes (18): BUB1B, CD2AP, DOCK4, EPHB4, FBXO21, H4C1, HOXA9, HPS5, IPO11, KLHL21, MAFA, NBPF10, NCOA4, NPY5R, PLEC, REPS2, SH3GL2, SS18

Column: 41467_2017_212_MOESM4_ESM.xlsx-Hematlas-Genesets-Unnamed_310
Caption: to compute the associations of each ncRNA with over 6000 gene sets18 (Supplementary Data **3**)  Supplementary Data 3
Genes (16): CREBL2, FOS, FOXD4L3, GATM, HNRNPAB, HOXB4, JADE3, KCNC2, MAFB, NR5A2, PNRC1, RNF167, SIDT1, ST13, TMEM131L, USP39

Column: 41467_2017_212_MOESM4_ESM.xlsx-Hematlas-Genesets-Unnamed_311
Caption: to compute the associations of each ncRNA with over 6000 gene sets18 (Supplementary Data **3**)  Supplementary Data 3
Genes (16): APOB, CCN2, CLTRN, FADS3, GBX2, GNA13, HOXD12, HOXD8, KHDRBS3, MDGA2, NRXN3, RECQL4, SNRPD1, STC2, TSPAN9, XYLT1

Column: 41467_2017_212_MOESM4_ESM.xlsx-Hematlas-Genesets-Unnamed_312
Caption: to compute the associations of each ncRNA with over 6000 gene sets18 (Supplementary Data **3**)  Supplementary Data 3
Genes (18): CAMK2B, CRADD, EFNA5, EMX2, GFI1, GSX2, HSD17B1, INKA1, MBLAC2, MED7, MEIS1, MYLK, NME4, NSUN7, SCRN1, STX12, TLL2, TRH

Column: 41467_2017_212_MOESM4_ESM.xlsx-Hematlas-Genesets-Unnamed_313
Caption: to compute the associations of each ncRNA with over 6000 gene sets18 (Supplementary Data **3**)  Supplementary Data 3
Genes (18): AMPH, BMP7, DUSP19, ELFN2, FGF1, GALR3, HSPA2, MAP2K5, MAST4, MFSD2A, NUP62CL, PALLD, RAB34, SIX2, SLC18A3, SLC30A4, SRBD1, SUMF1

Column: 41467_2017_212_MOESM4_ESM.xlsx-Hematlas-Genesets-Unnamed_314
Caption: to compute the associations of each ncRNA with over 6000 gene sets18 (Supplementary Data **3**)  Supplementary Data 3
Genes (16): AKR1C3, BRIX1, BTAF1, CEBPD, EGR2, ELAVL3, GRHL3, GSTM1, HBA1, HSPB1, MIF4GD, MT1A, NXPH2, PLXND1, PRKCQ, SUPV3L1
